Paper: PMC11338086
Source: Rummagene, which extracts columns of genes from supplementary tables. Genes are given as human symbols even where the study used another organism, and not in the table's order.

Column: main.nxml-Table_I-Abbreviation
Genes (15): CYLD APAF1 AIM2 CASP9 CASP8 CASP1 CASP3 RIPK3 MLKL GSDMD FADD RIPK1 TNFRSF1A BIRC2 TRADD
